Gene lists read by software from the paper's tables and supplementary files (Rummagene). Names were converted to human gene symbols, whatever the organism studied; row order is not kept.

Genes (7): BGLAP, FNDC5, GAPDH, IBSP, RUNX2, SATB2, UCP1
Column: boneres201656.nxml--Gene
Caption: cycle threshold method using GAPDH as a control. The primer sequences are included in **Table 1**  Primer sequences used in qRT-PCR experimentsGAPDHFNDC5PGC1αUCP1RUNX2SATB2OSXBSPCollagen IALPOCNCathepsin KNFATc1

Paper: PMC5605767
